Paper: PMC7597383
Source: Rummagene, which extracts columns of genes from supplementary tables. Genes are given as human symbols even where the study used another organism, and not in the table's order.

Column: fcell-08-586031.nxml--Cell_studies
Caption: studies suggest that BMP ligands increase osteoclast formation and activity while impeding osteoclast apoptosis (**Table 1**)  Cell studies investigating the effects of BMP ligands on osteoclast physiologyLigandBMP2BMP4BMP5BMP6BMP7BMP9
Genes (6): GDF2, BMP5, BMP2, BMP4, BMP6, BMP7
